Paper: PMC12648094
Source: Rummagene, which extracts columns of genes from supplementary tables. Genes are given as human symbols even where the study used another organism, and not in the table's order.

Column: Table1.docx-0-Gene
Genes (10): CLUH IQGAP3 ITGA9 KNTC1 LGALS9 RPLP0 RXRA SMG9 TIPRL XRN1
